Gene lists read by software from the paper's tables and supplementary files (Rummagene). Names were converted to human gene symbols, whatever the organism studied; row order is not kept.

Genes (22): BAX, BRCA2, CEBPA, DBN1, E2F1, FAS, FOXO1, GSR, HIF1A, MSRA, MXD1, NGFR, NR3C1, PDGFB, PIK3R1, PRKCD, RECQL4, SNCG, SST, STAT5B, TP53, UCHL1
Column: 12938_2021_Article_871.nxml--Gene_A
Caption: The analysis process of present study is shown in Fig. **1**  Prognostic signature consists of 24 aging-related gene pairsPDGFRBPTGS2SERPINE1FOXO1ADCY5TFAP2ABCL2FEN1MIFPIK3R1RGNIL6CDKN2BPDGFRANUDT1PPARGC1ACDKN1AEFEMP1PYCR1

Genes (19): ADCY5, BCL2, CDKN1A, CDKN2B, EFEMP1, FEN1, FOXO1, IL6, MIF, NUDT1, PDGFRA, PDGFRB, PIK3R1, PPARGC1A, PTGS2, PYCR1, RGN, SERPINE1, TFAP2A
Column: 12938_2021_Article_871.nxml--Gene_B

Paper: PMC8025368
